Gene lists read by software from the paper's tables and supplementary files (Rummagene). Names were converted to human gene symbols, whatever the organism studied; row order is not kept.

Genes (698): AARS1, ABCA1, ABCC9, ACTA1, ACTA2, ACTB, ACTC1, ACTG1, ACTN2, ACTN4, ACVR2B, ACVRL1, ADAR, AFG3L2, AFP, AIP, AK1, AKAP9, AKT2, ALX4, AMPD1, ANG, ANK1, ANK2, ANKH, APC, APOA1, APOA2, APOA5, APOB, APP, ARHGEF10, ATL1, ATP1A2, ATP2A2, ATP2C1, ATXN1, ATXN10, ATXN2, ATXN3, ATXN7, AXIN2, BAG3, BCO1, BEST1, BFSP2, BLK, BMP4, BMPR1A, BMPR1B, BMPR2, BRCA1, BRIP1, BSCL2, C1QA, C1QTNF5, C3, C8A, C8B, CA12, CA4, CACNA1A, CACNA1S, CACNB2, CASP10, CAT, CBL, CCDC50, CCM2, CD2AP, CD4, CDC73, CDH1, CDH15, CDHR1, CDK4, CDKN1B, CDKN1C, CDKN2A, CDSN, CEL, CEP43, CES1, CETP, CFD, CHD7, CHEK2, CHMP2B, CHMP4B, CHN1, CHRNA2, CHRNA4, CHRNB2, CHST3, CIITA, CISD2, CLCN2, CLEC7A, CNBP, COCH, COL10A1, COL11A1, COL11A2, COL1A1, COL1A2, COL2A1, COL3A1, COL4A1, COL5A1, COL5A2, COL6A1, COL6A2, COL6A3, COL7A1, COL8A2, COL9A1, COL9A2, COL9A3, COMP, CPOX, CREBBP, CRIPTO, CRX, CRYAA, CRYAB, CRYBA1, CRYBA4, CRYBB1, CRYBB2, CRYGC, CRYGD, CRYGS, CRYM, CSF3R, CSPG4, CSRP3, CST3, CTNNB1, CXCR4, CYCS, CYLD, CYP1A2, CYP2C9, DCN, DCTN1, DES, DGCR2, DIAPH1, DMPK, DNM1L, DNM2, DRD2, DSG1, DSG2, DSPP, DTNA, DTNBP1, DUSP8, ECE1, EFEMP1, EGLN1, EGR2, EHMT1, ELN, ELOVL4, EMX2, ENG, ENTPD3, EP300, EPAS1, EPB41, EPHA2, EPOR, ERLN, ESR1, EXT1, EXT2, EYA1, EYA4, F2, FAS, FBF1, FBLN1, FBN1, FBN2, FGA, FGF10, FGF14, FGF8, FGF9, FGFR1, FGFR2, FGFR3, FGG, FIGLA, FLCN, FLG, FLNC, FLT4, FN1, FOXC1, FOXC2, FOXG1, FOXL2, FOXP1, FOXP2, FSCN2, FSHR, FTH1, FTL, FXYD2, FZD4, GARS1, GATA3, GATA4, GBGT1, GCM2, GDF3, GDF6, GDNF, GFAP, GFI1, GH1, GJA1, GJA3, GJA5, GJA8, GJB4, GJB6, GLI3, GLMN, GLUD1, GNAS, GNAT1, GP1BA, GPD1L, GPI, GRHL2, GRN, GSN, GUCA1A, GUCA1B, GUCY2D, HBA1, HBA2, HBD, HBG1, HBG2, HCN4, HCRT, HDAC4, HMBS, HNF1A, HNF1B, HNF4A, HOXA11, HOXA13, HOXD10, HOXD13, HRAS, HSF4, HSPB3, HSPB8, HTRA2, HTT, IDH2, IMPDH1, INF2, INS, IRF6, ITGA2, ITM2B, ITPR1, JAG1, JAK2, JPH3, KBTBD13, KCNA1, KCNA5, KCNC3, KCNE1, KCNE2, KCNE3, KCNH2, KCNJ11, KCNJ13, KCNJ2, KCNJ5, KCNMA1, KCNQ1, KCNQ2, KCNQ3, KCNQ4, KDR, KIF1B, KIF21A, KIF5A, KIRREL3, KISS1R, KIT, KLF1, KLF11, KLHL7, KRIT1, KRT1, KRT10, KRT12, KRT13, KRT14, KRT16, KRT17, KRT2, KRT3, KRT4, KRT5, KRT6A, KRT6B, KRT74, KRT81, KRT83, KRT86, KRT9, LAMB1, LBR, LDB3, LDLR, LEFTY2, LEMD3, LGI1, LHB, LHCGR, LHX4, LIPC, LITAF, LMBR1, LMNB1, LMNB2, LMX1B, LORICRIN, LPA, LRP5, LRRK2, LYZ, MAF, MAP2K1, MAP2K2, MAP4K2, MAPT, MASTL, MATN3, MATR3, MC4R, MED13L, MEF2C, MFN2, MFRP, MIP, MITF, MLH1, MMP13, MNX1, MPZ, MSH2, MSH6, MSTN, MSX1, MSX2, MYBPC3, MYCN, MYF6, MYH11, MYH14, MYH2, MYH3, MYH6, MYH7, MYH8, MYH9, MYL2, MYL3, MYLK2, MYLK3, MYO1A, MYO6, MYO7A, MYOC, MYOT, NEFL, NELFE, NEUROD1, NEXN, NF1, NF2, NFKBIA, NHERF1, NIPA1, NIPBL, NKX2-1, NLRP12, NLRP3, NOBOX, NOG, NOTCH1, NOTCH2, NOTCH3, NPPA, NR0B2, NR2E1, NR3C1, NR5A1, NRAS, NRG1, NRL, NSD1, NSMF, NTF4, NTRK2, OPA1, OPN1SW, OPTN, OSBPL1A, OSMR, OTX2, PAFAH1B1, PAX2, PAX3, PAX4, PAX6, PAX9, PCSK9, PDCD10, PDE11A, PDE6B, PDE8B, PER2, PHOX2B, PIKFYVE, PITPNM3, PITX1, PITX2, PITX3, PKD1, PKD2, PKD2L1, PKP2, PLA2G7, PLAT, PLEKHG4, PLN, PMS1, PMS2, PNKD, POLG2, POLR1D, PON1, POU4F3, PPARG, PPOX, PPP2R2B, PRKAG2, PRKCG, PRKCSH, PRKD2, PRNP, PROC, PROK2, PROS1, PRPF3, PRPF31, PRPF8, PRSS1, PSEN1, PSEN2, PSTPIP1, PTCH1, PTCH2, PTEN, PTGIS, PTH, PTHLH, PTPN11, PVR, PXMP2, RAB7A, RAC2, RAD51C, RAF1, RAI1, RASA1, RAX2, RB1, RBM20, RBP4, REEP1, RET, RFX5, RFXANK, RFXAP, RGR, RGS2, RHO, RIMS1, RNASEL, RNF135, ROBO2, ROR2, RP1L1, RP9, RPL11, RPL35A, RPL5, RPS10, RPS17, RPS19, RPS24, RPS26, RPS7, RRM2B, RUNX2, RYR2, SACK1H, SALL1, SALL4, SART3, SATB2, SCN1A, SCN1B, SCN2A, SCN3B, SCN4A, SCN4B, SCN5A, SCN8A, SCN9A, SCNN1G, SDHAF2, SDHB, SDHC, SDHD, SEC63, SELP, SEMA3E, SERPINA6, SERPINC1, SERPIND1, SERPINE1, SERPING1, SERPINI1, SETX, SFTPA2, SFTPC, SGCE, SH2B3, SH3BP2, SHANK3, SHH, SHOC2, SHOX, SIX1, SIX3, SIX5, SLC16A1, SLC16A12, SLC17A8, SLC1A3, SLC25A4, SLC2A1, SLC34A1, SLC40A1, SLC4A1, SLC6A2, SLC6A20, SLC6A3, SLITRK1, SMAD4, SMAD9, SMARCA4, SMARCAD1, SMARCB1, SMC3, SNCA, SNCB, SNRNP200, SNTA1, SOD1, SOS1, SOX10, SOX17, SOX2, SOX9, SPAST, SPATA16, SPRED1, SPTAN1, SPTB, SPTBN2, SPTLC1, SPTLC2, SQSTM1, SRSF11, SRSF5, STAT3, STK11, STX16, STXBP1, SYNE2, SYNGAP1, TAB2, TAC3, TACR3, TARDBP, TAS2R38, TBC1D8, TBP, TBX1, TBX20, TBX3, TBX4, TBX5, TBXA2R, TCF4, TCOF1, TDO2, TEC, TEK, TFAP2A, TFAP2B, TFPI2, TGFB1, TGFB3, TGFBI, TGFBR1, TGFBR2, TGIF1, THAP1, THPO, TIMP3, TINF2, TK2, TMC1, TMEM43, TMPO, TNFRSF11A, TNFRSF1A, TNNI2, TNNI3, TNNT2, TNNT3, TOR1A, TP53, TP63, TPI1, TPM1, TPM2, TRPC6, TRPM4, TRPS1, TRPV4, TSC2, TSHR, TST, TTBK2, TTN, TTR, TUBA1A, TUBB1, TUBB2B, TUBB3, TWIST1, TXNRD2, TYMS, UBE3A, UBIAD1, UMOD, UNC119, UPK3A, UROD, VANGL1, VAPB, VCAN, VCL, VCP, VHL, VIM, VSX1, VWF, WDR36, WFS1, WNK1, WNK4, WNT4, YARS1, ZEB1, ZEB2, ZFPM2, ZFYVE27, ZIC2, ZNF750
Column: Supplemental_Table_S9.xlsx-Supplemental_Table_S9-Unnamed_1

Genes (174): AAGAB, ABCD1, ACSL4, ALX4, ANKRD11, AP1S2, APC, ARID1B, ARX, AUTS2, AVPR2, BAG3, BCOR, BMPR1A, BMPR2, BRCA2, CASK, CDKL5, CHD2, CHD7, CHM, CHRNA7, CLCN5, COL1A1, COL2A1, COL4A5, CREBBP, CUL4B, CYBB, DCX, DMD, DYRK1A, EBP, EDA, EDNRB, EFNB1, EFTUD2, EHMT1, ELN, EP300, EXT1, EXT2, EYA1, EYA4, FBN1, FGF10, FGFR1, FMR1, FOXC1, FOXC2, FOXG1, FOXL2, FOXP1, FRMD7, FZD4, GATA3, GATA6, GDF5, GLA, GLI2, GLI3, GLMN, GRIA3, GRIN2B, HCCS, HNF1B, HOXD13, IGF1R, IKBKG, IL1RAPL1, IRF6, JAG1, KANSL1, KCNQ1, KCNQ2, KDM5C, KDM6A, KIF11, KMT2D, L1CAM, LAMP2, LEMD3, LHX4, LMX1B, MECP2, MEF2C, MITF, MNX1, MSX1, MSX2, MYCN, NF1, NF2, NHS, NIPBL, NOG, NR0B1, NR5A1, NRXN1, NSD1, NSDHL, OCRL, OFD1, OTC, OTX2, PAFAH1B1, PAX2, PAX3, PAX6, PAX9, PCDH19, PDHA1, PHEX, PHF6, PITX2, PKD1, PKD2, PLP1, PMP22, PORCN, PRPS1, PRRT2, PTCH1, PTEN, PTPN11, RAI1, RB1, RET, RP2, RPS19, RPS24, RPS26, RPS6KA3, RUNX1, RUNX2, SALL1, SALL4, SATB2, SCN1A, SCN2A, SETD5, SF3B4, SHANK3, SHH, SHOX, SIX3, SLC6A8, SLC9A6, SMAD3, SMAD4, SMARCB1, SOX10, SOX2, SOX9, SPRED1, SRY, STS, STXBP1, SYNGAP1, TBX3, TBX5, TCF4, TCOF1, TGIF1, TIMM8A, TP53, TRPS1, TSC2, TWIST1, VHL, WDR45, WT1, ZEB2, ZIC2
Column: Supplemental_Table_S9.xlsx-Supplemental_Table_S9-Unnamed_2

Genes (588): ABCB11, ABCC9, ACACA, ACAN, ADAMTS6, AFF4, AGAP1, AGTPBP1, AHCTF1, AHDC1, AHNAK, AKAP11, AKAP13, AKAP6, AKAP9, AMOTL1, ANK1, ANK2, ANK3, ANKHD1, ANKRD11, ANKRD12, ANKRD17, ANKS1A, AP1G1, AP3B1, AP3B2, APC, AQR, ARFGEF1, ARHGAP29, ARHGAP31, ARHGAP32, ARHGAP35, ARHGAP5, ARHGEF11, ARHGEF12, ARHGEF17, ARHGEF2, ARID1A, ARID1B, ARID2, ARID4A, ARID4B, ARID5B, ASH1L, ASTN2, ASXL3, ATAD2, ATAD2B, ATAD5, ATF7IP, ATG2B, ATP1A1, ATP2A3, ATR, ATRN, BAZ1B, BAZ2A, BAZ2B, BCAS3, BCL9L, BDP1, BIRC6, BLTP1, BLTP2, BMP1, BMPR2, BPTF, BRPF1, BRWD1, BSN, BTAF1, CACNA1B, CACNA1E, CACNA1I, CACNA2D2, CACNA2D3, CAD, CAMSAP1, CAMSAP2, CAMTA1, CAND1, CCDC80, CCDC88A, CDC42BPB, CDK12, CDK13, CELSR2, CENPE, CEP170, CEP350, CFH, CHD1, CHD2, CHD3, CHD4, CHD6, CHD7, CHD8, CHD9, CHRD, CIT, CKAP5, CLIP2, CLSPN, CLTC, CNOT1, CNTN1, CNTN4, COL12A1, COL1A1, COL1A2, COL4A1, COL5A2, COPB1, COPB2, CPS1, CREBBP, CSE1L, CSMD3, CTNNA2, CTNND1, CTNND2, CTR9, CUL1, CUX1, CUX2, CWC22, DAPK1, DCHS1, DCTN1, DDB1, DDX23, DDX46, DENND4A, DENND5B, DHX15, DHX38, DHX9, DICER1, DIP2B, DLG5, DMXL1, DMXL2, DNAJC13, DNAJC6, DOCK10, DOCK2, DOCK4, DOCK7, DOT1L, DSCAM, DSCAML1, DSP, DST, DYNC1H1, EGFR, EHMT1, EIF2AK3, EIF3A, EIF4G1, EIF5B, EP400, EPB41L3, EPHA7, EPHA8, ERBB2, ESPL1, FAM135A, FAM135B, FAM193A, FAT1, FBN1, FBN2, FGD5, FHIP1B, FLNB, FLNC, FLT1, FNDC1, FNDC3A, FNDC3B, FOXP2, FRY, FRYL, GAPVD1, GARRE1, GIGYF2, GLG1, GLI3, GOLGA2, GOLGA5, GPATCH8, GRIK3, GRIK5, GRIN2B, GTF3C1, GTF3C2, HDAC4, HDAC9, HEATR1, HECTD1, HELZ, HERC1, HERC2, HERC4, HIP1, HIP1R, HIRA, HIVEP1, HIVEP2, HMCN1, HNRNPU, HNRNPUL1, HNRNPUL2, HSPA4, HSPG2, IKBKB, INO80, INPP4A, INSR, INTS3, IPO11, IPO9, IQGAP1, ITGA5, ITPR1, ITSN1, JAG1, JMJD1C, KAT6A, KAT6B, KCNQ5, KDM1A, KDM2A, KDM3B, KDM5A, KIAA1549, KIDINS220, KIF13A, KIF1B, KIF23, KIF26B, LATS2, LENG8, LRP1, LRP1B, LRP2, LRP6, LRRC7, LRRK1, LTN1, LYST, MACF1, MAGI3, MAML2, MAN2A1, MAP1A, MAP2, MAP3K1, MAP3K12, MAP3K13, MAP3K4, MAP4, MARK1, MAST2, MAST4, MCF2L, MDGA2, MDN1, MED1, MED12L, MED13, MED13L, MEGF8, MGA, MICAL3, MLLT6, MTCL2, MTOR, MYH10, MYH11, MYH9, MYO1E, MYO5A, MYO9A, MYO9B, MYOCD, MYT1L, NAV1, NAV3, NBEA, NCAN, NCKAP5, NCOA1, NCOA2, NCOA6, NCOA7, NCOR1, NEDD4L, NEO1, NEURL4, NF1, NFASC, NFAT5, NFATC2, NIPBL, NLRP3, NOL6, NOTCH1, NOTCH2, NOTCH3, NPR2, NRXN1, NSD1, NUMA1, NUP153, NUP98, OSBPL6, OTUD4, PARP14, PARP8, PBRM1, PCDH1, PCDH9, PCF11, PCLO, PDS5A, PDZD2, PHC3, PHF2, PHF20L1, PHF3, PHIP, PIK3CA, PIK3CD, PIK3R4, PITPNM2, PKD1, PKP4, PLCG1, PLEKHA5, PLEKHA6, PLXNA1, PLXNA2, PLXNA4, PLXNB2, PLXNC1, PLXND1, POGZ, PPFIA1, PPFIA2, PPP1R12A, PPP1R9A, PPP4R1, PPP6R3, PPRC1, PREX1, PRICKLE2, PRP4K, PRPF3, PRPF6, PRRC2A, PRRC2B, PRRC2C, PSD3, PSMD1, PSME4, PTCH1, PTK2B, PTK7, PTPN14, PTPRG, PTPRK, PTPRM, PTPRZ1, PUM1, PUM2, R3HDM1, RAB3GAP2, RABEP1, RAD54L2, RALGAPA1, RANBP2, RAPGEF2, RASA1, RB1, RBBP6, RBL2, RBM25, RBM5, RBM6, RELN, RET, REV1, REV3L, REXO1, RGS12, RIMS1, RLF, RNF111, RNF17, ROBO1, ROCK1, ROCK2, RPRD2, RREB1, RSF1, RYR2, RYR3, SAFB, SAFB2, SBF2, SBNO1, SCAF4, SCAF8, SCN1A, SCN2A, SCN3A, SCN4A, SCUBE1, SEC16A, SEC24B, SENP6, SETD1A, SETD5, SETDB1, SF3B1, SHANK1, SHPRH, SHROOM3, SIN3A, SIPA1L1, SIPA1L2, SLC12A2, SLC12A5, SLC4A10, SLC9A2, SLC9C2, SLIT2, SLIT3, SLMAP, SLTM, SMARCA4, SMARCA5, SMARCAD1, SMARCC1, SMC3, SMC6, SMCHD1, SMG1, SMG7, SMURF2, SNRNP200, SORBS1, SORBS2, SORL1, SOS1, SPAG9, SPECC1L, SPEG, SPEN, SPTA1, SPTAN1, SPTB, SPTBN1, SPTBN2, SRCAP, SRCIN1, SREBF2, STAG1, STIL, SUGP2, SULF1, SUPT16H, SUPT6H, SVEP1, SVIL, SYMPK, SYNE1, SZT2, TAF1L, TANC2, TAOK2, TBC1D9, TCF20, TCOF1, TDRD1, TET1, TET3, THRAP3, THSD7A, TIAM1, TJP1, TLK2, TLN1, TMEM131, TNIK, TNR, TNRC18, TNRC6A, TNRC6B, TOP2B, TOPBP1, TP53BP1, TP53BP2, TPP2, TPR, TRAPPC10, TRAPPC8, TRERF1, TRHDE, TRIM24, TRIM33, TRIO, TRIP12, TRPS1, TRRAP, U2SURP, UBAP2L, UBE3C, UBE4A, UBN1, UBN2, UBR2, UBR3, UBR4, UBR5, UGGT1, UNC13C, UPF2, USP19, USP24, USP31, USP32, USP34, USP42, USP47, USP48, USP7, USP8, UTP20, UTRN, VCAN, VCPIP1, VPS13D, WDFY3, WDR33, WDR7, WWP1, XPO5, XPO6, XPO7, XRN1, YLPM1, YTHDC1, YTHDC2, ZBED4, ZBTB11, ZBTB38, ZC3H13, ZC3H4, ZC3H7A, ZC3H7B, ZEB2, ZFC3H1, ZFHX3, ZFHX4, ZFR, ZFYVE9, ZMYM2, ZMYM4, ZNF217, ZNF280D, ZNF292, ZNF318, ZNF407, ZNF445, ZNF462, ZNF521, ZNF532, ZNF608, ZNF609, ZNF638, ZNF644, ZZEF1, ZZZ3
Column: Supplemental_Table_S9.xlsx-Supplemental_Table_S9-Unnamed_5

Genes (1437): ABCA2, ABCC5, ABCC9, ABCE1, ABHD17C, ABHD8, ABR, ACACA, ACHE, ACLY, ACO2, ACTA2, ACTB, ACTC1, ACTG1, ACTG2, ACTL6B, ACTN1, ACTN4, ACTR1A, ACTR2, ACTR3, ACTR3B, ACVR1B, ACVR2B, ADAM10, ADAM11, ADAMTS10, ADARB1, ADCY1, ADCY2, ADCY3, ADCY5, ADCY6, ADIPOR1, ADRA1B, AEBP2, AGAP2, AGAP3, AGO1, AGO2, AGO3, AGO4, AGPAT1, AGPAT3, AGPS, AHCYL1, AHCYL2, AHDC1, AKT1, AKT2, AKT3, ALKBH5, AMBRA1, AMIGO1, AMPD2, ANAPC2, ANKHD1, ANKRD13B, ANKRD17, ANKRD20A1, ANKRD34A, ANKRD52, ANKRD9, AP1B1, AP1M1, AP2A1, AP2A2, AP2B1, AP2M1, AP2S1, AP3B2, APBA1, APC2, APPBP2, AQR, ARC, ARF1, ARF6, ARFGEF1, ARGLU1, ARHGAP35, ARHGAP39, ARHGEF1, ARHGEF17, ARHGEF2, ARID1A, ARID1B, ARIH1, ARIH2, ARL4C, ARL8A, ARMC5, ARRB2, ARX, ASB7, ASCL1, ASIC1, ASIC2, ATG9A, ATP13A1, ATP1A1, ATP1A2, ATP1A3, ATP2A2, ATP2A3, ATP2B1, ATP2B2, ATP2B3, ATP2C1, ATP4A, ATP6V0A1, ATP6V0C, ATP6V0D1, ATP8B2, ATP9A, AUTS2, B3GALT6, B3GAT1, B4GALNT4, BAP1, BARHL1, BAZ1B, BCL11B, BCR, BHLHE22, BICD2, BLTP1, BMP8A, BPTF, BRAF, BRD1, BRD3, BRD4, BRPF1, BRSK1, BRSK2, BRWD3, BTAF1, BTK, C10orf95, C1QL3, C3, CABLES1, CACNA1A, CACNA1B, CACNA1C, CACNA1D, CACNA1E, CACNA1G, CACNA1I, CACNA2D1, CACNA2D2, CACNG2, CACNG3, CACTIN, CAD, CADM4, CADPS, CALM1, CAMK2A, CAMK2B, CAMK2G, CAMKV, CAMSAP3, CAMTA1, CAND1, CARD11, CARM1, CASK, CASR, CBX4, CBX6, CCAR1, CCDC6, CCDC74B, CCDC85B, CCND2, CCNL1, CCR10, CDC23, CDC27, CDC42, CDC42BPB, CDC73, CDK11B, CDK13, CDK16, CDK19, CDK5R1, CDK6, CDK8, CDKN1C, CEBPB, CELF1, CELF2, CELF3, CELF4, CELF5, CELSR1, CELSR2, CELSR3, CENPB, CERT1, CFL1, CGB2, CHD1, CHD2, CHD3, CHD4, CHD5, CHD6, CHD8, CHERP, CHRM1, CHRM4, CHRNB2, CHST1, CHST14, CHST2, CIT, CKB, CLASRP, CLCN3, CLCN4, CLDN5, CLIP3, CLPTM1, CLTC, CMTR1, CNKSR2, CNNM4, CNOT1, CNOT11, CNOT2, CNOT3, CNOT4, CNOT6L, CNTNAP1, COL1A1, COL3A1, COPA, COPS2, COPS4, COPS5, CORO1A, CPEB3, CPEB4, CPNE5, CPSF1, CPSF3, CPSF4, CPSF6, CPSF7, CREBBP, CRKL, CS, CSDE1, CSK, CSNK1A1, CSNK1D, CSNK1E, CSNK1G2, CSNK2A1, CSNK2A2, CSNK2B, CSTF1, CSTF2, CSTF3, CTBP1, CTCF, CTNNA1, CTNNA2, CTNNB1, CTNND2, CTPS1, CTR9, CUL1, CUL2, CUL3, CUL4B, CUL5, CUX1, CUX2, CXXC1, CYFIP1, CYFIP2, CYLD, CYP21A2, CYP46A1, DACH1, DAGLA, DAPK3, DAZAP1, DCAF10, DCAF12L1, DCAF4L1, DCAF5, DCAF7, DCAF8, DCLK1, DDAH2, DDB1, DDI2, DDN, DDX19B, DDX23, DDX39A, DDX39B, DDX3X, DDX42, DDX46, DDX6, DEF6, DENND4B, DEPDC5, DGCR8, DGKD, DGKI, DGKZ, DHH, DHX15, DHX16, DHX30, DHX40, DHX8, DHX9, DICER1, DIDO1, DIO3, DIP2C, DIRAS1, DKC1, DLG4, DLGAP1, DLGAP3, DLGAP4, DLL4, DLX1, DMWD, DNAJB5, DNM1, DNM1L, DNM2, DNMT1, DNMT3A, DOCK2, DOCK3, DOT1L, DPF1, DPF2, DPYSL2, DPYSL5, DRD2, DROSHA, DSCAM, DSCAML1, DUSP7, DUSP8, DVL3, DYNC1H1, DYRK1A, EBF1, EBF3, EDC4, EEF1A1, EEF1A2, EEF2, EFTUD2, EGLN1, EGR1, EGR2, EHD1, EHMT2, EIF2S3, EIF3A, EIF3B, EIF3D, EIF4A1, EIF4A2, EIF4A3, EIF4B, EIF4G1, EIF4H, ELAVL1, ELAVL3, ELFN2, ELMO1, ELMO2, ELOVL6, ENC1, EP400, EPHA4, EPHB2, EPHB3, ERBB2, ESPL1, ETF1, EVI5L, EXOC8, EZH1, EZH2, FADS1, FADS2, FAM120A, FAM120C, FAM50A, FAM50B, FAM86B1, FAR1, FBN1, FBXL14, FBXL15, FBXL16, FBXL19, FBXL7, FBXO11, FBXO31, FBXO46, FBXW11, FBXW7, FEM1B, FEZF2, FGD1, FGF17, FIP1L1, FLNC, FLT4, FMNL1, FOXB1, FOXK1, FRMD4A, FRY, FSCN1, FUT4, FXR1, FYN, FZD7, FZR1, G3BP2, GABBR1, GABBR2, GABPA, GABRA1, GABRA2, GABRA5, GABRB1, GABRB3, GABRD, GAL3ST1, GAL3ST3, GATAD2B, GCK, GDF11, GDF6, GDI1, GFOD1, GFPT1, GID4, GIT1, GJA3, GJD3, GK, GLRA2, GLS, GLUD1, GNA11, GNA13, GNAI2, GNAL, GNAO1, GNAQ, GNAS, GNAZ, GNB1, GNB2, GOLGA6A, GPHN, GPHRA, GPR25, GPR26, GPR4, GPR6, GPR88, GRAMD4, GRB2, GRIA1, GRIA2, GRIA3, GRIA4, GRIK3, GRIK5, GRIN1, GRIN2B, GRK6, GRM1, GRM2, GRM3, GRM4, GRM5, GSK3A, GSPT1, GTF2I, GTF3C1, GTF3C4, GTPBP1, GTPBP2, H2AC13, H2AX, H2AZ1, H2BC12, H2BC18, H3-3A, H3-3B, H3C12, H3C13, H3C2, H4C11, H4C12, HACE1, HAS3, HCFC1, HCFC2, HCN1, HCN2, HCN4, HDAC1, HDAC2, HDAC3, HDAC4, HDLBP, HECA, HECTD1, HECTD2, HECTD3, HECTD4, HECW1, HECW2, HERC1, HERC2, HERC4, HEXIM1, HIRA, HK1, HLA-E, HMGCR, HNRNPA0, HNRNPA1, HNRNPA2B1, HNRNPA3, HNRNPC, HNRNPF, HNRNPH1, HNRNPH2, HNRNPK, HNRNPL, HNRNPM, HNRNPR, HNRNPU, HNRNPUL1, HOXA11, HPCAL1, HS3ST2, HSPA12B, HSPA5, HSPA8, HTRA2, HUWE1, IER5L, IGF1R, IGF2BP1, IGSF3, IK, IKZF1, IL4I1, ILF2, ILF3, INA, INHBB, INO80, INPP4A, INPP5D, INSR, INTS3, INTS6, IP6K1, IPO13, IPO7, IPO9, IQSEC1, IQSEC2, IQSEC3, IRF2BPL, ITCH, ITGB1, ITPKA, ITPR1, ITPR2, ITPR3, ITSN1, JAG1, JAK1, JAK3, JAKMIP1, JAKMIP2, JARID2, JPH4, JUN, KALRN, KAT2A, KAT5, KAT7, KAT8, KBTBD11, KBTBD6, KBTBD7, KCNA1, KCNA2, KCNA6, KCNB1, KCNC1, KCNC2, KCNC4, KCND2, KCND3, KCNF1, KCNG1, KCNG2, KCNG3, KCNH1, KCNH2, KCNH3, KCNH4, KCNJ3, KCNJ4, KCNJ6, KCNJ8, KCNK12, KCNK9, KCNMA1, KCNN1, KCNN3, KCNQ2, KCNQ4, KCNQ5, KCNT1, KCNT2, KCNV1, KCTD12, KCTD2, KCTD9, KDM1A, KDM2A, KDM2B, KDM3B, KDM4A, KDM4B, KDM5C, KEAP1, KHDRBS1, KHSRP, KIF1A, KIF1B, KIF21B, KIF2A, KIF3B, KIF5A, KIF5C, KIR2DL4, KIR3DL3, KISS1R, KLF13, KLF16, KLF2, KLF9, KLHDC10, KLHDC3, KLHL11, KLHL15, KLHL2, KLHL20, KLHL26, KLHL42, KLHL7, KMT2A, KMT2B, KMT2D, KPNA1, KPNA3, KPNA6, KPNB1, KSR2, LARP1, LATS2, LCK, LCT, LDB1, LEMD2, LHX1, LHX2, LHX6, LIMS1, LINGO1, LMNA, LRFN3, LRFN4, LRP4, LRP5, LRRC41, LRRC4B, LRRC8A, LRRK1, LTB4R, LTBP4, LYN, LZTS3, MAB21L2, MACROH2A1, MACROH2A2, MAEA, MAFF, MAGI2, MAP2K1, MAP2K4, MAP2K7, MAP3K10, MAP3K5, MAP4K1, MAP4K4, MAP6, MAPK1, MAPK14, MAPK8IP2, MAPK8IP3, MAPKAPK2, MAPRE2, MARK2, MARK4, MAST3, MAT2A, MAU2, MAZ, MBD2, MBNL1, MDGA1, MED12, MED13L, MED14, MED23, MEF2C, MEGF8, MEIS1, MEIS2, MEPCE, METTL3, MEX3A, MEX3B, MFAP1, MGAT1, MGAT3, MIB1, MINK1, MMP16, MORC2, MSTO1, MTA1, MTA2, MTOR, MYCBP2, MYCN, MYH10, MYH11, MYH2, MYH7, MYH9, MYO5A, MYO9B, MYT1L, NAA15, NAA35, NAB2, NACC1, NAGS, NALCN, NAMPT, NAV1, NBEA, NCBP1, NCDN, NCK2, NCKAP1, NCOR1, NDST1, NEDD4L, NEURL4, NF1, NFIC, NFIX, NFKB1, NFKB2, NIPBL, NKPD1, NLGN2, NLGN3, NLGN4X, NLK, NMT1, NONO, NOS1, NOS1AP, NOTCH1, NOTCH2, NOTCH3, NPAS3, NPEPPS, NPLOC4, NPR1, NPR2, NPTN, NR2C2, NR2E1, NR2F2, NR2F6, NRARP, NRBP1, NRF1, NRG2, NRXN2, NRXN3, NTNG2, NTRK2, NUDT21, NXF1, OGDH, OGT, OLFM1, OLIG1, ONECUT2, OPN1MW2, OR11H1, OR11H12, OR1D5, OR2T2, OR2T29, OR2T33, OR2T35, OR2T5, OR3A3, OR4F17, OR4F5, OSBP, OSBP2, OTUD5, P2RY8, PA2G4, PABPC1, PABPC4, PACS1, PAFAH1B1, PAK1, PAK2, PAK3, PANK4, PANX2, PAPOLA, PAQR9, PARD6G, PARP6, PATZ1, PAX3, PAX5, PAX6, PBRM1, PBX1, PC, PCBP1, PCBP2, PCDH11X, PCDH19, PCSK2, PDE10A, PDE2A, PDE4A, PDE4D, PDE8B, PDPK1, PDS5A, PDS5B, PDX1, PDXP, PDZD4, PELI3, PGAM1, PGP, PHC1, PHF19, PHF2, PHF8, PHIP, PHOX2B, PHYHIP, PI4K2A, PI4KA, PI4KB, PIAS4, PIK3CA, PIK3CD, PIP4K2B, PIP5K1C, PITPNM1, PITPNM2, PITX1, PLCB1, PLCB3, PLCG1, PLCL2, PLEKHH3, PLEKHM1, PLK1, PLK2, PLXNA1, PLXNA2, PLXNA4, PLXNB2, PLXNC1, PLXND1, PNPLA6, POGK, POGZ, POLR2A, POLR2B, POLR3B, POTEM, PPAT, PPFIA3, PPM1D, PPM1G, PPM1N, PPP1CA, PPP1CB, PPP1CC, PPP1R10, PPP1R3D, PPP1R9B, PPP2CA, PPP2CB, PPP2R1A, PPP2R2A, PPP2R2C, PPP2R5D, PPP2R5E, PPP3CA, PPP3CB, PPP4C, PPTC7, PRAMEF14, PRAMEF17, PRAMEF19, PRAMEF7, PRDM10, PRDM12, PREX1, PRKACA, PRKAR1A, PRKCA, PRKCB, PRKCD, PRKCE, PRKCG, PRKD2, PRMT1, PRMT5, PRMT8, PROX1, PRP4K, PRPF19, PRPF3, PRPF31, PRPF6, PRPF8, PRPS1, PRPS2, PRR12, PRR7, PSMC1, PSMC2, PSMC3, PSMC4, PSMC5, PSMC6, PSMD1, PSMD14, PSMD2, PSPC1, PTBP2, PTEN, PTGDR2, PTGER4, PTPN11, PTPN6, PTPRF, PTPRS, PTPRT, PTPRU, PUF60, PUM1, PURA, PURB, PWWP2A, PWWP2B, QRICH1, RAB11A, RAB11B, RAB2A, RAB35, RAB40C, RAB43, RAB6B, RABL2A, RAC1, RAC2, RALGAPA1, RAN, RANBP2, RAP1B, RAP2A, RAP2B, RAPGEF2, RARA, RARG, RASGRF1, RASGRF2, RASIP1, RASL10B, RBBP4, RBBP5, RBBP7, RBM10, RBM14, RBM15, RBM17, RBM22, RBM25, RBM39, RBM4, RBM47, RBM5, RBM8A, RBMX, RBPJ, RCC2, RDH10, RELA, REPIN1, RERE, RFX3, RHOA, RHOB, RHOBTB2, RHOG, RHOV, RIMS4, RING1, RNF145, RNF20, RNF220, RNF39, RNF41, ROCK1, ROCK2, RORB, RPL10, RPL15, RPS18, RPS26, RPS3, RPS5, RPS6KA3, RPS6KA4, RPS6KB1, RPS9, RPSA, RPTOR, RRAGA, RRM1, RTF1, RTL1, RTN4RL2, RUNDC3A, RUNX3, RUVBL1, RUVBL2, RXRA, RXRB, RYR1, RYR2, S1PR1, SAFB, SAMD4B, SAP130, SARS1, SART1, SATB1, SATB2, SBNO1, SCAF1, SCN1A, SCN2A, SCN3A, SCN8A, SCRT2, SEC61A1, SEC61A2, SEMA6B, SEPHS1, SERBP1, SET, SETD2, SETDB1, SF1, SF3A1, SF3A2, SF3A3, SF3B1, SF3B2, SF3B3, SF3B4, SFPQ, SFSWAP, SHANK1, SHANK3, SIAH1, SIAH2, SIN3A, SIN3B, SIPA1, SIX3, SLC12A5, SLC12A6, SLC12A9, SLC17A7, SLC1A6, SLC23A2, SLC25A11, SLC25A28, SLC25A42, SLC2A1, SLC4A2, SLC4A4, SLC4A8, SLC6A1, SLC6A2, SLC6A3, SLC6A6, SLC6A8, SLC7A1, SLC7A5, SLC9A1, SLC9A3, SLC9A5, SLC9A6, SLCO3A1, SMAD2, SMAD3, SMAD4, SMAD7, SMARCA2, SMARCA4, SMARCA5, SMARCAD1, SMARCB1, SMARCC2, SMARCD1, SMARCD3, SMC1A, SMC3, SMU1, SMURF1, SNAP25, SND1, SNRK, SNRNP200, SNRNP70, SOX10, SOX11, SOX17, SOX2, SOX4, SOX9, SP9, SPEG, SPIN1, SPIN2B, SPOP, SPPL3, SPTAN1, SPTBN1, SPTBN2, SRC, SRCIN1, SRF, SRGAP3, SRM, SRP54, SRRT, SRSF1, SRSF11, SRSF2, SRSF3, SRSF7, SRSF9, SSRP1, ST7, STAG1, STAG2, STAT1, STAT3, STAT5A, STAT5B, STK32C, STK35, STT3A, STT3B, STX1B, STXBP1, SUPT16H, SUPT5H, SUPT6H, SUV39H1, SUZ12, SYNCRIP, SYNGAP1, TADA2B, TAF1, TAF4, TAF5, TAF6L, TAMALIN, TAOK1, TAOK2, TAOK3, TARDBP, TBL1XR1, TBX1, TCERG1, TCF4, TECR, TENM1, TENM2, TFAP2A, TFAP2C, THAP11, THOC2, THRA, TIAL1, TIGD5, TLE1, TLE3, TLE4, TLK1, TLK2, TLN1, TLR8, TLX2, TM9SF3, TM9SF4, TMCC1, TMEM121, TMEM63B, TMEM64, TNIK, TNPO1, TNPO2, TNPO3, TOP1, TOP3B, TOR4A, TPM1, TRA2B, TRAF3, TRAF7, TRAPPC5, TRHDE, TRIM11, TRIM2, TRIM24, TRIM26, TRIM27, TRIM28, TRIM3, TRIM33, TRIM39, TRIM43, TRIM46, TRIM49, TRIM49C, TRIM71, TRIM8, TRIM9, TRIO, TRIP12, TRPC3, TRPC5, TRPV4, TRRAP, TSSK6, TUBA1A, TUBA1B, TUBA1C, TUBA4A, TUBB, TUBB3, TUBB4A, TUBB4B, TUBB6, TUBB8, TUBG1, TUBG2, TWIST1, TXNL4A, U2AF1, U2AF2, U2SURP, UBA1, UBAP2L, UBB, UBC, UBE2E3, UBE2H, UBE2I, UBE2K, UBE2L3, UBE2N, UBE2O, UBE2Q1, UBE2S, UBE2Z, UBE3A, UBE4B, UBR4, UBR5, UBTF, UHRF2, UNC13A, UNC5A, UNC79, UNK, UPF1, USP11, USP15, USP22, USP24, USP32, USP48, USP49, USP7, USP9X, VAV1, VCL, VCP, VCPIP1, VGF, VPS26B, VPS35, VPS51, VPS52, WDFY3, WDR13, WDR24, WDR26, WDR33, WDR5, WDR82, WDTC1, WNT3, WNT6, XAB2, XKR4, XKR6, XPO1, XPO4, XPO6, XPO7, XPR1, YBX1, YWHAE, YWHAG, YWHAZ, YY1, ZAP70, ZBTB10, ZBTB12, ZBTB14, ZBTB16, ZBTB17, ZBTB18, ZBTB20, ZBTB47, ZC3H7B, ZEB2, ZER1, ZFP36L1, ZFR, ZIC3, ZMIZ1, ZMYM3, ZMYND11, ZMYND8, ZNF148, ZNF236, ZNF282, ZNF319, ZNF324, ZNF324B, ZNF362, ZNF367, ZNF462, ZNF492, ZNF532, ZNF536, ZNF587, ZNF629, ZNF668, ZNF689, ZNF705A, ZNF710, ZNF768, ZNF771, ZNF775, ZNF777, ZNF787, ZNF821, ZSWIM4, ZSWIM5, ZSWIM8, ZXDB, ZYG11B
Column: Supplemental_Table_S9.xlsx-Supplemental_Table_S9-Unnamed_6

Paper: PMC12401056 (part 1 of 3)
